Paper: PMC3589444
Source: Rummagene, which extracts columns of genes from supplementary tables. Genes are given as human symbols even where the study used another organism, and not in the table's order.

Column: pone.0057145.pdf-1-Symbol
Genes (38): ABCA8, ASPA, CAPN3, CLCA4, DBNDD2, FA2H, FOLH1, GPR37, GRM3, HSPA2, KLK6, LDB3, LGR5, MAG, MAL, MAP7, MBP, MOBP, MOG, MYRF, NINJ2, PAIP2B, PCSK6, PKP4, PTGDS, RAPGEF5, SEPTIN4, SH3GL3, SHTN1, SLCO3A1, SPOCK3, ST18, SYNJ2, TF, TSPAN8, UGT8, USH1C, ZNF536

Column: pone.0057145.pdf-3-Symbol
Genes (34): ADGRB3, AK5, CAMTA1, CD99, CSRP2, DMXL2, DTNA, EGFR, GABRA2, GOT1, H2AC18, HLF, ID3, IGFBP5, KCNAB1, MYCBP2, NAP1L3, NBEA, NMB, PALLD, PDPN, PEG3, PRDM2, PRKCB, RAPGEF4, RB1CC1, SNCAIP, SYNJ1, TCF7L2, TSPYL1, TSPYL4, TSPYL5, USH1C, VCAM1

Column: pone.0057145.pdf-4-Symbol
Genes (18): ATP2A2, CD200, CLCN4, CNTNAP2, COL3A1, ENTPD4, FBXO9, GNAO1, IDS, KLRC1, MAST3, PSD3, RAPGEF2, RELN, RNF20, SERPINI1, SNCA, ZNF365
